Paper: PMC3865158
Gene lists read by software from the paper's tables and supplementary files (Rummagene). Names were converted to human gene symbols, whatever the organism studied; row order is not kept.

Column: NIHMS504558-supplement-4.xlsx-CD_paper_supp_table_new-Unnamed_3
Genes (499): TNKS, MTSS1, RAB11FIP4, SYNDIG1, GRID2, COL4A3, PSMA1, SNX24, SLC18A1, PGLYRP2, MYO1D, MAD1L1, ZDHHC2, DOCK9, MLIP, WWOX, TNIK, NAALADL2, ALDH1B1, DLG2, MBL2, GRIP2, BABAM2, PLXNA4, ABHD12, MYOM1, GSTZ1, RFX3, URGCP-MRPS24, CBFA2T2, ISG15, KCND3, CCL25, SRSF3, GDAP1L1, LHFPL6, RYR3, CDH18, RIMS2, MTMR6, SORCS3, CNGB3, PTPRN2, SVIL, FBLN2, CSMD1, CTNNA2, FERMT1, PLGRKT, LDAH, ERBB4, ACTA2, LLGL2, EDIL3, ACCS, CSMD2, PYGB, TMEM132D, NR5A2, SCN4A, SLC9A5, ZNF462, CLASP2, TMPRSS13, GTPBP4, BZW2, PCP4L1, WDR81, DHRS7C, LSAMP, RBMS3, SLC15A5, PSMB1, NOP53, ARAP2, ADCY2, CDK5RAP1, CSGALNACT1, TAFA5, VASP, GALNT16, GRAMD1B, PRKN, ZSWIM5, APBB2, PIGB, FKBP8, TMEM108, PDGFRL, TMEM9, IQGAP2, RORA, KLK5, COL5A1, RNF43, KHDRBS2, FUT8, SDK1, PDCD5, CCNG1, ANKS1B, MTAP, KCNIP4, CABP5, OPA3, CCN5, FBN3, ZNF521, EHD2, ZCCHC14, LY86, TBXAS1, NOP14, AK5, SCGB1D4, ADGRA3, NFIC, TBC1D16, ZNF543, VPS50, RALGDS, STEAP3, FAM107B, SAP18, RAP1GAP2, NCAM1, ATP2C2, NID2, KIF6, TBL1XR1, SLC4A1, ST8SIA5, CPD, PYY, TOPBP1, HMMR, EXD3, DROSHA, DNAJB12, ARHGAP11B, MPDZ, SPATA17, AFF3, HSF5, CDC42EP3, RELN, CNTNAP5, CTNS, ABRA, SLC4A4, FHIT, GOLGA8H, TBC1D1, FAN1, MRPS28, NTN1, PRUNE2, GINS1, PTK2B, CRHR1, POFUT3, MAGI2, KLHL29, ICE2, PDCD2, ANGPT4, TRAPPC9, XKR4, ARHGAP28, SMPD3, COL4A2, JARID2, TSLIG2, HS6ST1, MREG, NECTIN2, CNTN4, CTNND2, EHBP1, ABCC4, RGS6, TMC1, MB21D2, RNF217, CEP290, RBFOX1, AOAH, ELAC2, SERPINF2, TRAPPC8, BTAF1, KIAA0319, GALNT10, COL4A1, MUC13, TMPRSS2, TNR, UST, PAFAH1B1, ST6GALNAC6, CEP85, KIF20B, MYO16, EVI5L, AGGF1, CABLES1, ROR2, GPATCH2, ESRRG, SHPRH, SUSD5, CFAP77, PXT1, SGSM1, PAK1IP1, MALRD1, HUNK, NR4A1, TAF4B, MAGI1, SCYL2, PHF14, KIAA1549, AKAP12, MFSD2B, KANSL1, DIO1, WDR64, XRN2, WDR7, NRXN1, ESR1, STXBP6, CDH12, SYNPR, GREM2, PLA2R1, VTI1A, C1QL2, SPATA13, PTPRE, CHST3, ABCG8, FBN1, INTS15, DTNA, TMEM132C, APOL4, SHCBP1L, MTMR4, MYL12B, SYBU, PARD3, CNIH1, ELSPBP1, OPCML, PDE3B, DNAI3, PDZD2, CADM2, AUTS2, SLC39A11, FNDC3B, VWA8, SORBS1, SLAIN1, MYO5B, TGFBRAP1, PSD3, TNFRSF9, AMD1, NEIL3, FAM13A, SLC35F3, SLC12A1, COPG2, SELENOW, INSR, C2orf76, PLA2G4D, AK3, PTPRD, ADAMTSL3, ADAMTS12, MCTP2, ARID1B, IL20RA, GDPD1, MAP4K3, MACROD2, MSI2, REEP1, ZNRF1, RPS6KA2, BRIP1, SNTN, CPE, CDC14C, SPATA16, POMGNT2, NPL, ANP32E, RYR2, SUOX, MAPT, NEBL, NUDCD2, EMCN, SEC14L1, EVA1A, PCDH7, EPHB1, PCLO, SMIM14, RETREG1, GALNT18, SCN3A, ZNF608, NAGK, PRORP, MAST4, TMX3, STXBP5, WDFY4, STK38, PIP4K2A, EPC1, MVB12B, EIF2B3, BATF3, A1CF, HDAC9, MEOX2, OSBPL10, ELOVL6, NKAIN2, PCNT, KSR2, GOLPH3, APBA1, FBN2, FARP1, LMO7, ADCY5, CDH4, ACAA2, MAK16, C8orf34, RSU1, PODNL1, ETV7, SOX5, ADCY6, PAFAH2, GRIK2, ERICH3, ADAM32, FOXP2, KCNN2, SGCZ, ATP6V1B1, HS3ST2, ESPNL, GUCY1B1, DNAH14, ACO1, RAB27A, INPP4B, CROCC, PPARG, MYL12A, FAM110A, ZNF395, ATF3, FRMPD1, FRRS1L, UNK, TG, JPH2, SETBP1, ALCAM, XDH, MDGA2, C19orf12, PRDM16, CPNE4, MGAT5B, TTI2, SPACA9, ARSG, DNAH9, DENND1A, PIK3R3, TMEM260, DPEP2, FRMD4A, NINL, RBFOX3, HS6ST3, OXR1, CNBD1, LONRF2, AMPH, TCERG1L, MIA2, PLD1, ASTN2, SNTG2, TAF3, SIPA1L3, CCDC102B, ADAM23, DSCAM, KLHL27, VGLL4, COPRS, ADRA1A, LARGE1, KCTD20, ZNF853, FAM53B, GRK4, DUSP26, LGR6, GDA, EHD4, THRB, NECAB2, GRIN2A, FMN2, ATP2B2, MYH4, PFKP, UCHL1, ADAM2, KIAA0232, RRAGC, PCNX2, TNN, DIS3L2, MBD2, ARMH1, GDF7, TBC1D31, SNX29, SPAG9, SLC7A14, ADAMTS20, CTNNA3, TAFA2, MDFIC, HK1, ANKRD31, GP6, EXOC6B, LYPD6, PCDH9, PKIB, MYH13, D2HGDH, WDR72, DUSP4, TDRP, OR7D4, KCNQ4, GNGT1, DAB1, F13A1, SNRPN, CEMIP, KIF26B, GLIS3, MYO3B, MAP2K5, PDLIM5, TINAG, FAM177A1, PGGT1B, DNMT3A, PKHD1, CNTN5, NPAS3, SNAP25, SIK3, IGSF5, PTPN13, USH2A, APP, MAML3, PRKAG2, SERPINI1, TSHZ2, GPD1L, IL2RA, CHST11, ZDHHC4, ZCCHC2, IFIT2, PLAA

Column: NIHMS504558-supplement-3.xlsx-Sheet2-Unnamed_5
Caption: Hospital (Belmont, MA). Details regarding the sample can be found in Table 1 and **Supplementary Tables 1 and 2**  Table S1. Number of cases in discovery and SAGE samples; family statusTable S2. Sample recruitment by site.Table S3. Results at each phase for all SNPs tested in Phase 3 for each of the models.Table S4. Phase 1 and 2 results for all SNPs tested in phase 2 for the case-control and symptom count analyses
Genes (49): C1QL2, ZNRF1, GP6, GCOM1, RNF43, CHST3, CDK1, FAM107B, STEAP3, RSU1, ATP2B2, MYL12A, VTI1A, PTPRN2, LRRTM4, NCOR2, RBFOX1, ADGRE1, CSMD3, HSF5, TMEM150B, BPIFB4, SCGB1D4, ADRA1A, LGR6, PTGS1, FERMT1, TBC1D1, MTMR4, NCAM1, APBB2, FHOD3, PIGB, PCP4L1, DEPTOR, POLR1A, HDAC5, EHD4, RETREG1, MBL2, TRAPPC9, ANKRD31, VWF, SIRPB1, ZSWIM5, FAM53B, CPE, AOAH, RAB27A

Column: nihms504558.nxml--Phase_1
Caption: evidence in both AAs and EAs. The p-value for all samples combined was 4.28×10−8 (**Table 2**)  Results from each GWAS phase where at least one result generated p<10−6. AA=African American; EA=European American; RAF=reference allele frequency; RSQ=imputation quality; genome wide significant results shown in bold, italicized font and underlined; p-values < 1×10−6. underlined; SNPs in bold were genotyped in phase 1; Meta=meta-analysis resultsGeneLGR6STEAP3UCHL1SCLT1RANP6PXT1RIMS2CHST3OR3A2/OR3A1HSF5MTMR4MYL12AFAM69CFAM53BNCOR2CDH13CDK1
Genes (15): NCOR2, CDH13, RIMS2, CHST3, FAM53B, STEAP3, SCLT1, LGR6, CDK1, UCHL1, DIPK1C, PXT1, MYL12A, HSF5, MTMR4
